Paper: PMC2742472
Gene lists read by software from the paper's tables and supplementary files (Rummagene). Names were converted to human gene symbols, whatever the organism studied; row order is not kept.

Column: v1.xml-Table_1-Unnamed_0
Genes (5): RRM2, CCNB1, CCNA2, VEGFC, CCNE1
